Paper: PMC10126347
Gene lists read by software from the paper's tables and supplementary files (Rummagene). Names were converted to human gene symbols, whatever the organism studied; row order is not kept.

Column: Table_2.docx-0-Gene_Symbol
Caption: t-test. Tsingke Biotech (Tsingke, China) synthesized the complete set of primers used for qRT–PCR. **Supplementary Table 2**  Click here for additional data file
Genes (5): CCT5 KDELR2 MAP3K1 SMC4 WEE1

Column: Table_1.docx-0-Gene
Caption: results of the multivariate Cox regression analysis for the 12 APRGs are shown in **Supplementary Table 1**  Click here for additional data file
Genes (12): APOBEC3C CMYA5 CYP27B1 FAM133A HOXD13 IQGAP2 KDELR2 MAP3K1 PIM1 SLC43A3 SMC4 WEE1
